Paper: PMC13726548
Source: Rummagene, which extracts columns of genes from supplementary tables. Genes are given as human symbols even where the study used another organism, and not in the table's order.

Column: v1.xml-Table_1-Genotype; v2.xml-Table_1-Genotype
Genes (5): RBM20, LMNA, FLNC, TTN, DSP
